Paper: PMC7125446
Gene lists read by software from the paper's tables and supplementary files (Rummagene). Names were converted to human gene symbols, whatever the organism studied; row order is not kept.

Column: CMMM2020-3753080.nxml--Genes
Caption: MD-Gs are shown in **Table 2**  MD-GsHYIPPP1R37HOXD9EXTL1MED13C7orf63ARHGDIGJUP/KRT17NPY4RNDRG4POU3F2LOC284788USP8OGFRP1FIGFZBP1PMLCSF3FSD1MESP1
Genes (17): CSF3, NDRG4, HOXD9, ARHGDIG, USP8, POU3F2, EXTL1, VEGFD, HYI, FSD1, PML, MED13, NPY4R, PPP1R37, CFAP69, ZBP1, MESP1
